Paper: PMC8668154 (part 1 of 2)
Source: Rummagene, which extracts columns of genes from supplementary tables. Genes are given as human symbols even where the study used another organism, and not in the table's order.

Column: NIHMS1759313-supplement-6.xlsx-FASTED_H3K9bhb_5kbTSS_top2Kpeak-Unnamed_1
Caption: pathways associated with this loss included “fatty acid metabolism” (Figures 6E, 6F, and S6C–S6J; **Table S5**)
Genes (1940): SLC5A1 HID1 PEX14 LPCAT4 ETS2 ZNF395 R3HDM2 SLC35H1 MPV17L2 NPHP1 LONP2 REX1BD INPP4A MAPK9 EIF1AD NDOR1 GSTM3 FBLN1 SF3B3 ATG2A MYLK EMC6 PI4KA ABCC6 ANO9 GAS2L1 PLAC8 SLC27A4 EMC9 SLC49A3 BEST1 TLK1 MCL1 ITGAD G6PC1 RGP1 CDK4 SAP30BP RAB8B CILK1 HDHD3 NELFB SHB NLRP6 ING5 FOXK1 ECM1 GSTP1 HSD3B7 ANKRD52 MGST2 KIAA0753 ADORA1 MMP28 HINFP CNOT12 BIRC5 CKB SLC39A14 ALS2CL VPS28 PPP1R2 MTMR3 CAMK1D SLC35G5 UBE2M RHOT2 ADAM15 FOXP4 ELMOD3 GOT2 NAPRT EPS8L2 SERPINB1 SLC25A28 ACAA1 PRAP1 FKBP14 EFCAB5 ZC3H3 OPN4 LENG8 GPSM1 TBC1D10B DNAJC22 CIB1 ITGB5 NPC1 APEX1 RXRA RBM33 NIBAN2 IQCK ABHD16A PBLD ZGPAT MERTK GPR160 SPATA13 CNPY2 UBA52 SNX17 BRAT1 HADHA APOE TNFSF10 PARD3 AMOTL2 RNF125 DHPS IRS2 INPP5A SLCO2B1 EZR FNDC11 TPPP3 PIDD1 ISOC2 TREH C19orf25 TRADD NAGS ABHD13 FEN1 PLEKHG6 UBE4B SLC11A2 CCDC88B GDPGP1 FNDC10 MYD88 SH3GL1 HIPK2 GSK3A RIC8A PROC DNAJA3 TMEM37 LRIG3 TM6SF2 LRRC45 AMDHD2 TCTN2 HEXB MLH1 ATP8A1 ARHGAP45 TNFAIP3 RFT1 ALDH3A2 WIPF2 PLK1 ELAC1 CDH1 TMEM120A VIPR1 GLOD5 NDUFV1 TBX10 TK1 FAAP20 C2 SPATA2 SESTD1 CDK3 SH3GLB2 ZNF219 MTARC2 MIEF1 IL22RA1 UGDH BRMS1 MAP4K2 SDK1 ARHGEF16 SLC25A3 KCTD21 PPP1R14B ETFBKMT GAMT LSM10 DENND3 COX7A1 RMC1 CBX8 BHLHE40 C2CD3 ZNF106 ZNHIT2 NADSYN1 FLRT1 CYP2W1 FUT1 ATP9A PISD RNF43 CLN3 FGF9 NUP85 PIGW RAI14 PEX19 CNST TULP1 MUTYH LENEP CRYL1 GNAI3 RNF123 CD101 TMEM234 CCDC85B CNTROB CARD19 FAABTP CACNB3 RNF181 USH1G LPAR5 TNS3 WDR93 HSPB6 MROH7 SUSD6 DYRK2 FAM234A UBE2Q1 NUDC TTYH1 JAGN1 FAAH RAB19 RAB6B PSTPIP2 GRAMD1B HEXIM2 METTL27 GPR137 PIP4P1 ST6GALNAC6 CFAP20 MATK LDLRAP1 IFNGR1 COG4 CIAO2B GSN BCAP31 HADHB CASZ1 SLAMF9 SAC3D1 GPA33 AMN ABCB9 EPB41 C2orf81 GPATCH8 UBXN11 CX3CL1 FRMD4B CSNK2A1 SLC1A7 WEE1 SNX9 CDK18 PDILT DPH1 NAT9 ANAPC16 POLD2 TARS2 RPLP2 CFAP65 MYOM3 MICAL3 PCGF6 TIMM13 TXNDC17 DAND5 MICAL1 LDLR STAT6 PPTC7 FABP2 DNAJC17 GADD45GIP1 N4BP2L1 LARP4 KRTAP5-5 GRIN1 RNF185 FBXL5 TDP2 SBNO2 UBB PDIK1L VPS26C STT3B SLC9A1 UNC13D SDR42E1 KLF6 NOTCH4 INSR PGAP2 SLC7A7 BCL2L1 RARG TAAR9 EDC4 CTC1 CXCL16 HYCC2 FAF2 LZTR1 PIK3C2B ZBTB12 VEGFA LY6G6D TXNRD1 RPL8 MGRN1 EMP1 CA9 FBP2 SLC9A3 AFAP1L1 SLC30A5 NDUFS7 ZNF598 TSC22D4 TMEM245 MLST8 RELB IL17RB ZBTB7B CAMK1 ATG9A CCDC190 GIMAP5 CACFD1 INO80B CPD AIMP2 BSG LRP2BP SLC22A5 MRTFA ADAMTSL5 MAU2 JPT2 C8orf58 LEAP2 GDE1 FNIP2 CAPNS1 DDA1 UPK1A BMAL1 ST6GALNAC4 NAA25 SLC38A2 FRAT2 MEAK7 PFKL NR1D1 WDR83 BCAM NUDT4 ZNF7 RPS6KC1 WBP1 APOC1 SPHK1 EPHA2 SLC25A36 NR1H3 STYK1 PRXL2A RTN4RL1 SH3RF1 CHDH KDM2A COL7A1 HNRNPA3 RAB44 CDC25A CABP4 CHMP5 VNN1 MTNAP1 EFR3B RAB4A RHOA NFKB2 ZFP36L2 AQP3 PSENEN PBXIP1 HCRTR1 CTNNBIP1 CMBL TUT7 BMPR1A TIGD3 YPEL2 CEMIP2 ANO10 MIER2 REEP4 ABCB10 ABCA7 GET4 IFIT3 ZNF239 HNRNPAB SLC23A3 CHURC1-FNTB HSD11B2 SH3BP5L COQ8A FOXJ2 PTBP1 OTOP3 RECQL5 SLC25A44 MINDY1 TERT CXADR ZBTB39 OXSR1 ACSS1 SLC52A3 UNKL UBFD1 METTL26 PHF12 TM7SF2 MRPL53 FBXL8 CLTB MRPS18B TINF2 PHLDB1 CHKB CDK11B DTYMK TCF7L1 STAMBPL1 MRO BAK1 UNC5CL MNT CYB561 COL15A1 PABPC1 CEACAM20 CRB3 PTDSS2 TMEM208 ZBP1 ERBB3 P3H4 CHP2 SPNS2 ABHD6 REXO1 ACOT4 STOM GPAT3 UNC45A FPGS APOA2 PAPLN SPTLC2 H6PD BCL6 PLS1 CREB3L4 FBXO9 HERPUD1 FUCA2 ITGA1 VMP1 HSD17B6 RETSAT ADCY9 CHD3 BANF1 STOML1 TRAPPC10 ZNF710 YOD1 GUCA2B INTS3 CERS4 DCAF5 NECTIN1 CDC123 FARP1 WDR90 S100A4 MAGI3 CREBL2 ALDOA TEX12 GOLIM4 ABHD4 ITGB2 VKORC1 MOGS FUOM TBL1XR1 SMIM35 MAVS EPS8 PNPLA6 ZBTB48 JUND ANKRD46 BEND7 TMEM259 ASPSCR1 CLINT1 WFDC1 UCN2 GPX4 MMD TMEM253 BAG1 BANP ATP7B TMEM258 SSBP3 TJP3 REXO4 SOCS3 TMBIM6 NAB2 CIC TSGA10IP SULT1B1 RUSF1 CDK5 SIPA1L3 MYH9 ENSA CCNT1 ITPRIPL1 LGALS9 RNASEK UBXN1 RFX1 FKBP10 ENTPD7 SYTL1 PAQR7 BRPF1 PACSIN2 MMP14 PAF1 LAP3 ZDHHC13 CAPN15 TAC3 APTX ELOVL5 GSS TOM1L2 CYB5A SBK1 PSMB9 KDELR1 STAT3 TAF5L ATP6V0A2 SLC39A1 RAB43 MACROH2A1 ASCC1 PLEKHG2 ALDOB MRPL42 DAB2IP CSNK1G3 ENTPD5 CHIT1 AKT1 CRKL BTNL3 CYP4V2 RAB1A GDPD1 SCN2B DOCK1 MYO1A PTK2B SACK1F SPAG7 PPP1R37 AHCY CHD4 EFNB1 PIK3R2 TCF7L2 MKI67 CNIH1 SLC25A22 PTPN1 GSKIP MARK2 CHD7 CDKN2AIP DHX32 CUEDC2 GALNT7 GPR152 POU2AF3 MRPL14 SLC6A6 TRIM56 HIP1R ARPC1B SPATA25 S100A5 ERLN KRABD3 NUTF2 ZDHHC18 WDTC1 HSD17B2 BORCS6 KREMEN2 SARDH VPS37B ATN1 VWA7 S100A3 ATP13A1 CLDN14 GRAMD4 ARAP1 RORC PLA2G2E MCPH1 PDE6B CHID1 BRI3BP DYNC1LI1 SDR39U1 RNF135 RNF208 WBP2 GABARAP PSAP CISD3 UBA3 SAPCD1 MX1 TANGO2 ANKRD54 FRMD8 GLYCTK CEACAM18 SORL1 COBL PIP5K1C BAD VPS25 ABCG8 DEPTOR ADAP2 MYO18A TEF CD81 PHYH TPTEP2-CSNK1E SLC1A1 APOBR ARHGAP17 RNF10 CAB39 DAXX IFIT1B MOCS2 RAB20 CLEC2D OPLAH C19orf12 MGAT5 ARFRP1 MTA1 RALGPS1 ALPI CEP63 LTA4H SIDT2 GLTPD2 TUBG1 ALDH1L1 CNGA1 RAD23A BCKDK LIG4 TFB2M CXCL11 DMAC2 TAF1C PXK ZNF217 PDZK1 ABCD1 ELMO2 MBNL1 SAFB2 STK39 C2CD4D BPGM SLC35A5 RSAD1 TRUB2 PGPEP1 TSPAN3 SLC3A2 PAN3 RIPOR3 SLC43A2 AKT1S1 THAP11 RXRB STARD13 CCDC142 SELENOP RASAL3 SLC26A8 KMT2A GBA2 MTIF3 PLCG2 FCGRT HYI DCTN4 VEGFB KDM3A NOMO1 TSPAN31 EMP3 RNF31 ITGB4 FEZ2 NOP16 ADAP1 PAWR RPS6KB2 SLC12A9 TTPAL INPP1 XPNPEP1 PDXK ZNF513 SERTAD2 TRPC4AP TBC1D10C STPG3 DDHD2 CHMP4B KCNAB3 LIPE MACO1 ZFTRAF1 PCNX1 SFXN1 ADH1B SPPL3 KLF13 TPM1 MIDEAS SH2B3 ACP2 AOC3 EEF1D ARSG MDH1 VDR PLEKHA2 KIF13B XYLT2 PTAFR SRMS TMEM38A IRF1 KCTD5 ZFPL1 CBLC SLC25A35 MAP3K4 NEMP1 NUMA1 ARL6IP5 GADD45A B3GALT6 CSF1 PDPK1 TGM4 LMBRD2 PDCD4 GRB2 TMEM134 E2F4 FCHO2 TRMT61A CABP2 GINS1 NKIRAS2 MRPL55 EGFL7 HMBS AHDC1 CENPV SLC12A7 SLC6A19 RCE1 FAR2 KCTD20 PDE9A MT1A PLD1 IRAG1 MYL11 TMEM185B BST1 CLCN3 APOM MTF1 TPT1 RANGRF SYNGR2 PLEKHA6 FHIT DRC1 IGSF9 WDPCP CAPG MSL1 CISH GEM TRAF3IP3 BAG6 AKAP13 LSM1 SLC16A3 SCP2 ARHGAP11A SEC24A NAGA MSH5 RBM20 FIBP GRINA RAPH1 MAP2K1 PEX11A PNKP HPDL LIN37 WFIKKN2 STIM1 ATXN7L3 SLC12A6 THAP3 SEL1L3 TFG NRG4 HES6 RPLP1 AGPAT2 WDR54 GSTM4 PANX1 APOC4 LGALS8 BCL9L ABHD12 ATG3 TMEM222 PHC2 FAM13B CTDNEP1 CYB5B GPS1 BCL2L15 PRKCZ KEAP1 TPM2 RAB25 RCOR1 GSTM1 CTSA PEDS1-UBE2V1 DEAF1 JUP CORO1C ERI3 NSMCE1 MYL12A SMG1 TRIM2 SMIM14 PAXBP1 PLBD1 UBALD2 SLC37A3 DDAH2 CCZ1 ACOT8 TSPAN15 CMIP LGALS7 RPS6KA1 MED11 FZD5 TMEM203 ARFGEF2 RFNG SLC2A7 LIPC CMTM4 MRPL38 PDE7A RINL LHFPL2 NCOR2 GNE CIPC UGT1A5 TOR1A TRAPPC1 ABAT SLC47A1 ACSS2 TGFBI MEN1 RING1 ITPK1 ANKZF1 C19orf67 ACACA BAG4 EHD1 RELL1 MS4A10 SETD1B FRYL SPG7 PHETA2 LY75-CD302 CCL23 COQ2 BUD31 PTBP3 NR0B2 DNAJB14 MCM10 PIH1D2 BNIP5 SPINT4 PCSK7 SLC25A37 SH3BGRL3 GOT1 SNRNP35 CLIC1 TRIP6 HNF4G SPINT1 STK40 VASP RALB SMAD7 ARL8A ARID3A OSER1 LPAR2 CFAP276 EEPD1 KDM2B TRPM4 ILKAP VPS51 GNL1 GRIN2D PA2G4 SRA1 DAPK2 TEX19 URB2 IMMP2L CALML4 ARHGAP19 BID SAFB SLC15A1 SMARCB1 EIF4A1 MYO19 SACK1G COPZ1 BICRA HMG20B SLC25A42 CHP1 RHOD AFF1 ANKHD1-EIF4EBP3 TRAF3IP2 ALDH1B1 TMEM278 AMPD2 UBE2C DNASE1L1 ACOT7 B4GALT1 GIP USP42 CCDC9B RNF186 NANS SPOUT1 ATP1A1 WDFY1 GSTT2 DNASE1 SS18L2 RPH3AL ABCG5 CD83 LAMTOR2 SSBP4 TNS4 SNX1 VWA1 AKR1A1 CORO1B PTPN21 STXBP3 MCUR1 ITM2B PREB SNF8 OST4 EMILIN1 MAPK14 TMEM243 HSD17B8 SZRD1 SGPP1 MKRN1 MMP11 RILPL2 RETREG1 ODAD1 SOD1 SLC46A3 CLPP RAB30 EIF3I ARL5A DLL4 VAV3 METRNL ADIPOR2 CRTC2 FAHD1 LSM4 BATF2 SACK1C HR COX6B1 DIP2B PDK4 TNFRSF14 ACP3 USP21 PLEKHA8 RHBDL1 OSGEP CLEC3B BCL11B NPEPL1 CCDC68 NDUFS8 STK16 PNPLA2 SNAP29 GOLGA2 RRAGA RMDN3 MPZL1 IL17B CA4 ACSF3 MON1A GEMIN7 IGFLR1 DHRS7B CARD10 STX7 DNAJB12 XRCC3 PRKCD TBXAS1 PLA2G2D CEND1 PODN CIMIP2A SELENOW PGS1 PLEK2 ARHGEF26 SMAD1 LMNB2 C1orf115 ECE1 ACY3 NAAA ELF1 AFMID SELENOI PLEKHA4 GALNT6 ZBED4 GALK1 UNC5B AGPAT3 MMP24 PITPNM1 PANK3 OCIAD2 FAM186A PRPF6 SLC38A3 SH3BP5 TMEM63B GSTM2 VPS33B RAB1B LCMT2 C11orf68 PDAP1 EIF6 TBC1D15 SPINT2 FBRSL1 TRAPPC14 TMC8 PHF13 ZFYVE21 XYLT1 PTPN6 KYAT1 INCA1 CPM PPIL6 HIGD2A PMEPA1 TMEM86A DAPP1 MAZ ABHD14A ANXA9 PTPRH SLC30A2 LRRC26 KLC2 GIMAP1 RPS11 NRIP1 SDF4 CLDN4 PLIN2 B4GALT4 QARS1 PRSS53 ARHGEF39 BET1L TMEM171 PELI1 ATAD3A CASC3 PSEN2 NMRK2 DENND6B MRPL34 GPD1 PSEN1 WDR83OS UBE2K H1-6 TONSL MKRN2OS CSNK1G2 TEKTIP1 KLF15 XRCC6 GLIS2 HEATR4 TMEM97 GGA3 MPND KLF16 GPT AKAP8L LRIG1 CDC14A ACTN4 MTMR12 NAALADL1 MFSD12 TSKU LYRM7 ABCC10 MAPK1IP1L CAMK2B HSPB7 ACHE LDB3 PTCD1 DHCR24 RNF224 MGAT2 PRRC2A TBC1D10A AGRN LTA ARRDC5 LMTK3 CCT8L2 SPTAN1 ACE ZSWIM3 PARP10 PC PYGO2 PPL AOC1 CARNS1 CEACAM16 IFI27L2 TXNRD2 IFT38 CLMN MRPS7 EXD1 CBARP TTC7A SKP2 CDC42BPG XRN1 NR1I3 CREB3L3 H2BC3 LGALSL TMED10 FABP1 APOL3 ARID4B SAMD1 CIRBP NDRG1 TP53INP1 TUBA4A VCF1 HRC CTDSPL TAPBP TOMM40L RABGGTA IFI30 TOMM40 PPP1R16A CCDC12 TRIM41 TBC1D9B FGL2 WNK4 MYORG OSBPL6 MPIG6B FBP1 ENTPD6 SERHL2 REC8 B3GNT6 FHOD1 TMUB2 COQ10A ST3GAL4 SEC16A CSK GIT1 E2F3 SLCO2A1 TMEM106A MESP1 CYSRT1 IRAK2 ELAPOR1 VAV2 APOL6 ARHGAP26 LRRC1 MGAT1 KAT5 GNB1L TMCC1 CYP2D6 SAP30L C1orf35 PKP4 MTTP RSBN1L ATP5PD HMGCL MOB2 ANXA4 H1-0 WNK1 ZFR2 SLC25A23 KCNG4 C6orf89 ZNF670 PXN RAP1GAP2 TLCD2 SNAP23 CPLANE2 C3 FSCN2 HDLBP PPP4R1 CORO7-PAM16 NDUFB6 SREBF2 FANK1 GFM2 TBL3 SULT2B1 DDIT4 PPFIA3 CELF5 RHBDF2 PCBP4 PLPP2 TSSK4 AIF1 FYTTD1 ATP5ME DDX24 PECAM1 KIAA0232 TTC39C GMCL1 HDAC4 STARD10 UNC93B1 NEURL2 DLGAP4 MYH14 SPECC1L SCCPDH PPIL1 TMEM235 RAB5B PLK5 BSN REEP6 NFU1 SLC25A19 HNF1A MTCH2 CES2 CHAD DVL3 VAMP5 CYTH1 RGL2 RCC1 NRM USP3 ROCK2 GPR39 NYAP1 ADAMTS4 PHLDB3 YPEL3 CASP3 DAO TPRKB UBQLN4 DGAT1 TMEM87B SLC33A2 SLC34A2 ERLIN1 WNK2 PHOSPHO1 ATXN7L2 MLLT3 SEC24C LMNA EEF2K THNSL2 AHCYL2 GUCA2A CTNND1 SPIRE2 GTF2I CYP1A1 SLC38A12 SLC35E2B RPL36A LAMB3 EIF4B CHAF1A SHLD1 EME1 UFSP1 WIZ IFIT2 KHDRBS1 PRKAG2 ERH COQ4 SPMIP11 PPP1R16B ARFGAP1 TNFRSF1A FZR1 DPP9 C14orf93 MIF4GD MICOS10-NBL1 PSMD3 SLX9 ZNF410 AMHR2 SEMA6D GMEB2 ABHD14B ACSF2 EXOC3L1 ZFPM1 DIO1 PTK6 EML3 EIF2B4 IFT25 ZNF212 SIT1 ATAT1 PMF1-BGLAP ALG11 PFAS TM9SF4 TMEM54 BORCS8 RDH16 WDR20 DCTN1 RAB15 DPM3 PARK7 GATD1 ARRB1 HAGH SLC13A2 CUEDC1 KIF1C CPSF4 FAM133B SUGP1 MYO5B PLPP5 CNDP1 XDH IPO4 TCTA ARL4D PSME2 C6orf132 TMC7 GABPB1 B4GALT3 PTPRF MAN1B1 COPE TMEM80 GTF2B SLC46A1 CIART ACOT13 KRT20 SOCS1 STUB1 PRKAG3 FKBP2 ZNF296 RNF141 DNAJC25-GNG10 SDC1 NEDD9 OSGIN1 SLC4A2 PSME1 SAR1B AKTIP PFKFB4 HOMER2 MICAL2 PPP1R18 PYCR3 PLSCR3 CAMK2N1 LPP PAFAH2 CD38 OSBPL9 IRF9 INO80C ANKRD11 UBE2H RABEPK CDK9 FMO1 RNF214 SWI5 CYP2S1 LY6G6C ROM1 APH1A MYO7A DGLUCY ID1 FAM3B TRAP1 DAG1 NCOA4 ARVCF MAN2B1 ACOT2 ZBTB22 THOP1 PPP1R1B SUFU GRIN3B FLAD1 SGMS1 DGAT2 EPN1 DDX49 MTMR4 LPIN3 PINK1 STK11 KIAA0319 CD274 SPMIP6 TMEM59 SAMD10 CLOCK SLC28A1 CNN2 PLLP HM13 SPATC1 STAP2 APEH NBEAL2 RHOC NT5M GNAT2 CNOT9 RETREG3 CUTA TEAD1 CLCF1 TTR ARMC7 PPP5C FTH1 RGS14 RALGDS RCBTB2 SYNPO TEN1 RALBP1 CHMP2A RBM5 VMO1 FGR STON1-GTF2A1L RBM15 PRR3 XBP1 GPLD1 PRC1 CYB5R3 NR2E3 CBLL1 RECK EFNA4 TPST2 CD160 IFI27 LIMK2 ZMYND8 AGBL5 PML FCER1G ANAPC13 UPF1 ZBTB4 OGG1 BECN1 SSH1 SYNPO2L KCTD2 SETD1A CHRNB1 RPS18 MAPDA UBE2O DGKD TMEM147 SUN1 TRAK2 YIPF1 EXOC3L4 DOT1L SLC26A3 LIPH STX4 LGALS1 MED24 DRAP1 CA12 MAPK8IP3 TMEM94 EZH1 TTLL4 PHF1 PLEKHH1 EDN2 RANBP3 C1orf54 CYB561D1 ADAMTS13 CDKL3 PTPRCAP ITPRIPL2 CUTC RFXANK EGFR KRTCAP2 TOR1B PLAAT3 TNFRSF11A ZFYVE19 BEND3 NFYA SLC68A1 LYPD8 TOR4A PGRMC2 PFKP TAOK3 TRIM46 CAPN5 UPB1 EXOC3 KLHDC7B TCIRG1 ZPBP2 TMEM210 CCAR2 NXNL1 TOB2 PCSK4 ACOX1 ZBTB6 ACSM5 COA4 RAB11FIP3 SLC37A1 TBC1D14 CCNG2 KIFC2 DSN1 SLC34A1 POLR2A STK24 PLGRKT CYBC1 MB CREB3L2 VARS1 TMCO6 DHX37 SREBF1 USF3 FAM20A RFK PMS2 B3GNT2 CENPT DVL1 CUX2 ZBTB42 PLXNB2 GPHRA ATG4B AMIGO3 TAX1BP3 LY6G5C CACTIN TMIE CACNA1G PPOX ETV6 DFFA IDUA IGF2R PPARA SYNGAP1 TSPO2 ZDHHC5 ENDOG ZMYND15 SNX15 COMMD5 SLC26A2 EARS2 CES1 H2AZ1 SMIM7 NDUFB3 DUS2 MFSD2A MAB21L4 STARD3 PLEC U2AF1L4 ARHGEF19 TCEANC2 ARL2 CDCA5 MGAT4A CATSPERH ALDH3B1 RIGI RAB11FIP4 SFN PPP1CA C16orf54 ADAMTSL4 PLIN3 BRICD5 GCHFR OTOP2 LRRC75B TRIM65 RRAS2 NR5A2 WDR87 NKAPD1 CSF3 HIC2 KIAA1191 DGKQ YBX1 FLNB SNRPA PPARD SCNN1A ADPRM TRIM15 TMEM143 FAM110A ESPN TPD52 SLC25A45 DDC SLC7A9 EPM2AIP1 MYO1E UHRF1 UBALD1 RAB40C CACNA1A AIG1 POR SMAD3 ERBB2 NDUFS2 ATG2B TEFM QRICH1 SLC39A7 RAVER1 DNAJC4 DAZAP1 RPS14 C1RL CCL26 OSBPL5 G0S2 RIN2 BMP1 LDB1 ODC1 VWCE PDE8B NAT8 PTGES2 GRAP SLC39A9 PRDM1 CYP2B6 SORCS2 TBX6 TINAGL1 ACOX3 HDAC11 TAGLN2 FHIP2B SNPH PSMB6 SLC38A8 LRCH1 ADAD2 KDM5B CDS1 MAP2K3 CHMP4C GADD45G TFF3 DNAJB4 BACC1 THAP4 LRRC8D PAK4 CD9 MRPL27 PIPOX AP2M1 DPEP1 NR1I2 GGPS1 LCMT1 PROSER3 SERTAD3 GPSM2 CLCNKB TAP1 SLC25A10 PRIMPOL KRT18 MPP4 TNF BFSP1 SLC2A5 TTYH2 ACTMAP PRSS33 POLD4 SMDT1 UBE2B KALRN UACA DDX56 RAD51 ERGIC1 BMF FITM1 MST1R SLC67A2 FBXL3 SLC27A1 THAP7 CASP6 NUDT5 TMEM184B EIF4EBP3 VSTM5 SNX24 TMCC3 VWA3B BCL3 TMEM220 STX12 PPRC1 LRP1 MCRS1 MCOLN2 NOTCH1 MLPH ADD1 ST6GALNAC2 CHRAC1 NHERF4 PLIN1 MEF2D FADS3 PFKFB2 B4GALNT1 PNPO NR1H4 MYO15B MED29 SLC25A25 SECTM1 MIGA2 MOGAT2 ACY1 SLC34A3 TRIM10 GSDME LLGL2 B3GNT7 OSBPL3 RAB7A BOK PTGR1 GGT1 VPS37C DHCR7 JARID2 HIF3A

Column: NIHMS1759313-supplement-6.xlsx-FED_H3K9bhb_5kbTSS-Unnamed_1
Caption: pathways associated with this loss included “fatty acid metabolism” (Figures 6E, 6F, and S6C–S6J; **Table S5**)
Genes (80): MAPK6 ATF7IP SYS1 APOA4 TMEM144 MMD CABLES1 MCOLN1 OAF PPP6R1 MCRIP2 SGMS1 ARG2 SP2 SPSB1 RPH3AL TSPAN4 FUT1 PRDM1 DBNDD2 ZCWPW1 LAX1 SNTA1 PPP1R35 HDHD3 NR2C2 WDPCP CES1 TMEM82 HLA-DRB1 SMC4 KDM2B BTG1 METTL26 ALDH2 DAZAP1 TTYH3 AHNAK KNL1 RNASEH2C MEPCE LLGL2 MEP1B ERVFRD-1 POLR2L CHN2 PTEN GAMT PDZK1 SEC16A KAT5 FLAD1 GPR19 MTMR4 HEXIM1 CDK12 SLC22A1 ETFBKMT FAM53B PGS1 CD160 NDUFV1 NR3C1 PECAM1 MYO7B GCNT2 IFT80 GRAMD2A NCOA3 RAD9A KALRN TPPP RC3H2 ADAP1 NFKB1 CDK2AP2 AKTIP CLPX MDH1 CEP20

Column: NIHMS1759313-supplement-4.xlsx-FASTED_H3K9bhb_only_ISC-TA_up-Unnamed_1
Caption: genes were present in ketogenic pathways, including fatty acid and xenobiotic metabolism (Figure 2I; **Table S3**)
Genes (50): HYI ACOT1 ANGPTL4 HADHB KLF11 CMBL PLLP SLC22A1 ECI2 PDK2 ARL4A TM4SF4 AKR1B15 UCP2 RBP1 ACOT2 PDK4 PEX11A TTC36 HSDL2 PAQR7 ACAA2 CYP4B1 HADHA CIRBP TSLIG3C CYP27A1 HPGD LIPE FABP1 HMGCS2 MT2A ITGA7 IL20RB SULT1A1 ACADL RNASE4 ADPRHL1 EHHADH FUT1 ACOT4 FBP1 PLIN2 MT1A SLC25A20 PCSK4 NDRG1 RETSAT ACACB DDHD2

Column: NIHMS1759313-supplement-4.xlsx-FASTED_H3K9bhb_only_ISC_up-Unnamed_1
Caption: genes were present in ketogenic pathways, including fatty acid and xenobiotic metabolism (Figure 2I; **Table S3**)
Genes (32): TMEM117 ANKS6 NR1H4 TST GADD45B ALDOC PDE3A GAS6 SLC25A33 FUT1 PMM1 HFE SLC25A28 CPEB3 HERPUD1 TSC22D3 PHYHD1 PEX12 RHOB ZNF467 LRP1 RORC RHBDF1 FKBP5 ZNF512B KCTD14 NCALD HIF3A RAPGEFL1 KLF15 ZFTRAF1 DNM1

Column: NIHMS1759313-supplement-4.xlsx-FASTED_H3K9bhb_only_TA_up-Unnamed_1
Caption: genes were present in ketogenic pathways, including fatty acid and xenobiotic metabolism (Figure 2I; **Table S3**)
Genes (73): ACADS BEND7 FBP2 NAB2 OSBPL6 EIF4EBP3 MS4A10 ZC3H6 PRR5L VWCE HACL1 VWA1 USP3 SELENOW ACOX2 ALDH3A2 PCYT2 NTN3 PCK1 CAT CIMAP1B SAT2 ZC3H12D SLC27A4 POR CD83 BCHE ABHD6 KAT2B INPP1 FABP2 IP6K2 NUDT16 TEF LAMB3 SLC26A3 RND2 SH3TC1 NOS1AP ACSM5 HSD17B11 THRA COBL PTTG1IP HIC2 EPHX2 TMEM86A SEC14L2 TMEM63B SPHK1 ABCD3 RAB30 PLA2G12B ETFB PIGL APOB PLBD1 SLC27A2 VNN1 ANO6 TTR SAMHD1 SEC22C PDE9A DEF8 REEP6 DGAT2 CBR1 PANK3 FMO4 ACSL1 MGST1 FUT1

Column: NIHMS1759313-supplement-4.xlsx-FASTED_H4K12bhb_only_ISC-TA_up-Unnamed_1
Caption: genes were present in ketogenic pathways, including fatty acid and xenobiotic metabolism (Figure 2I; **Table S3**)
Genes (12): UCP2 SULT1A1 C1QTNF4 SCARB2 FUT1 CREB3L3 PLIN5 RETSAT ADPRHL1 ACOT1 FBP1 DDHD2

Column: NIHMS1759313-supplement-4.xlsx-FASTED_H4K12bhb_only_ISC_up-Unnamed_1
Caption: genes were present in ketogenic pathways, including fatty acid and xenobiotic metabolism (Figure 2I; **Table S3**)
Genes (12): NR1H4 RAPGEFL1 FUT1 RUFY2 ALDOC ANKRD16 NRN1 ME3 GGT7 KANK3 EEIG1 RORC

Column: NIHMS1759313-supplement-4.xlsx-FASTED_H4K12bhb_only_TA_up-Unnamed_1
Caption: genes were present in ketogenic pathways, including fatty acid and xenobiotic metabolism (Figure 2I; **Table S3**)
Genes (11): CAT FUT1 SLC26A3 AQP11 HSD17B4 SYNGR1 PGM3 SLC27A2 DHRS4 ACAD11 TEF

Column: NIHMS1759313-supplement-4.xlsx-FED_H4K12bhb_only_TA_up-Unnamed_1
Caption: genes were present in ketogenic pathways, including fatty acid and xenobiotic metabolism (Figure 2I; **Table S3**)
Genes (11): USP3 GAS2 CCDC122 PRR5L ABHD6 FABP2 EBPL FUT1 ACADM NOS1AP SLC27A2
